Paper: PMC5940637
Source: Rummagene, which extracts columns of genes from supplementary tables. Genes are given as human symbols even where the study used another organism, and not in the table's order.

Column: 41375_2018_43_MOESM2_ESM.xlsx-Table_1-Table_S1_Clinical_features_and_site_of_biopsy_for_the_nine_cases_analysed_M-male_F-female
Caption: at two timepoints (FL and transformation), yielding a total of 22 tumor samples (Table **S1**)  Supplementary Tables
Genes (9): SP1 SP2 SP3 SP4 SP5 SP6 SP7 SP8 SP9

Column: 41375_2018_43_MOESM2_ESM.xlsx-Table_5-Unnamed_4
Caption: at two timepoints (FL and transformation), yielding a total of 22 tumor samples (Table **S1**)  Supplementary Tables
Genes (655): A2ML1 ABCA4 ABCB11 ABCB8 ABCC11 ABCC4 ABHD17C ABRAXAS2 ABTB2 ACAT2 ACSS3 ACTB ACTL7B ACVR2A ADAM12 ADAM9 ADAMDEC1 ADAMTS19 ADAMTS2 ADAMTSL3 ADCY9 ADD1 ADGRL3 AGTR1 ALKBH4 ANGPT4 ANHX ANKRD12 ANKRD30A ANKRD30B ANKRD36 ANKRD60 ANO10 AP3B1 APOB AQP7 ARHGAP25 ARHGAP39 ARHGEF1 ARHGEF10 ARID1A ARSL ASCL2 ASXL1 ATP10A ATP13A5 ATP2A1 ATP4A ATP6V1B2 ATP9B ATXN3 B2M B3GAT2 B4GALNT3 BAZ2B BCL10 BCL11A BCL2 BCL7C BCL9L BICRA BMPER BOD1L2 BTG1 BTG2 C10orf71 C12orf76 C19orf67 C1GALT1 C1orf116 C2CD2 C6orf15 C7orf25 CABP2 CACNA1I CACNB1 CAMK2B CAPN9 CASP14 CATSPERT CBLB CBX8 CCDC120 CCDC15 CCDC82 CCER1 CCND3 CCSER1 CCT3 CD79A CD83 CDC50A CDC7 CDH12 CDH4 CDHR4 CECR2 CELF4 CELSR1 CEP170 CEP63 CES1 CFAP46 CFAP47 CFAP54 CHD2 CHD4 CHM CHRM3 CHRNB3 CILK1 CIMAP1C CLEC16A CLEC4G CLSTN2 CMTR1 CMYA5 CNDP1 COL11A1 COL18A1 COL21A1 COL22A1 COL3A1 COL9A1 COQ8B COX7A2 COX7A2L CREBBP CRLF3 CRYBG2 CSMD1 CTDP1 CTSE CTSH CTSS CTTNBP2 CUL5 CXCR4 CYBB DAAM2 DACH2 DCAF8L2 DCP2 DDIAS DDR1 DDX24 DDX31 DDX3X DDX6 DENND11 DGKD DHX40 DISP3 DKK2 DLG1 DLG2 DLG5 DNAAF4 DNAH10 DNAH11 DNAH14 DNAH17 DNAH6 DNM2 DOCK2 DPM1 DSPP DST DVL1 DYNC1H1 DYNC1I1 DZIP1 EBF1 EBLN1 EDAR EDNRB EEIG1 EHD4 EIF2B4 EML3 EP300 EPHA2 EPO ERBIN ERCC5 EXOC1 EXOC3L4 EXPH5 EZH2 F13A1 F5 FANCD2 FAS FASN FAT3 FAT4 FBXO30 FBXO31 FBXW11 FERMT2 FES FGF22 FIGN FIRRM FLNC FLT1 FMO4 FNBP4 FOLH1 FOXE1 FOXO1 FOXP2 FOXP4 FRYL FSIP2 FUS GABRG1 GADD45GIP1 GAP43 GATA5 GFRAL GHRHR GJA5 GK2 GLI1 GLRX2 GLYR1 GNAS GNAT3 GNLY GOLM2 GPATCH2 GPR27 GPT GREB1 GRID1 GRIK3 GRK4 GRM5 GUCY1B1 H1-4 H2BC11 H2BC5 HARBI1 HINFP HLA-B HLA-C HNRNPCL1 HR HSP90AA1 HSPA12A HYDIN ID1 IDO1 IFNA2 IKZF3 IL1RAPL1 IMPA2 INPP5A INTS1 IQCH ISCU ITGAV ITPR2 ITPRIP ITSN1 JCAD JPH3 KCNH2 KCNMA1 KCNS1 KDM6B KIF1B KIFBP KLF15 KLHL1 KLHL14 KLHL21 KMT2D KRT10 KRT2 KRT20 KRT76 LAMA1 LAPTM5 LCA5 LCOR LENG9 LIFR LINGO2 LIPE LMCD1 LNPEP LPAR4 LRFN2 LRIT1 LRP12 LRP1B LRP2 LRRC2 LRRC27 LUZP2 LZTS1 M1AP MACF1 MADCAM1 MAGI1 MAP4K1 MAPK8IP1 MCF2 MCMDC2 MCOLN3 MDGA1 MDN1 MED17 MED25 MELK METTL21A MEX3A MGAM MIGA1 MMP27 MN1 MRPS14 MRTO4 MS4A1 MS4A14 MSGN1 MST1 MST1R MTIF2 MTSS2 MTTP MUC12 MUC16 MUC17 MUC2 MUC21 MUC4 MYADM MYL12B MYMK MYO15A MYO1B MYO3A MYOM1 NAT2 NBPF1 NCKAP5L NEK10 NFATC3 NFIA NFXL1 NKX2-3 NLRP9 NMRK2 NOC4L NOL9 NOTCH3 NRBF2 NRXN2 NSD2 NSMCE1 NT5DC1 NT5E NTHL1 NUP155 NXF1 OAS2 OBSCN OR4C16 OR52N2 OR5M9 OR8B12 OR8H1 OSBPL10 OSBPL3 OTOP1 OTOP2 OTUD7B OVCH1 PAPOLA PAPSS2 PARVG PBLD PBX4 PCBP3 PCDH1 PCDH11Y PCDH15 PCDHB16 PCDHGB1 PDE6A PDZD2 PFN1 PGR PHETA1 PHRF1 PHYHD1 PIK3CD PIK3R4 PIRT PJVK PKHD1L1 PLAC9 PLCB4 PLG PLPPR5 PLXNA3 PNLIPRP3 POLG2 POSTN PPAN PPAT PPM1B PPM1D PPP1R26 PPP1R9A PPP3CA PPP4C PRB2 PRDM16 PRKCB PRKCD PRKCQ PRMT2IP PROKR2 PRPF19 PRRG2 PRSS53 PSD3 PSD4 PSG9 PTCD1 PTCD3 PTDSS1 PTGER3 PTK7 PTPN12 PTPN14 PTPN6 PURG RAB12 RAB44 RAB5IF RABL6 RAPGEF2 RASL10B RBM27 RBX1 RELB RFX5 RGS1 RGS8 RGS9 RHOBTB3 RICTOR RNF111 RNF152 RNF207 RNF208 RNF222 ROBO3 ROCK2 RP1 RPF1 RPGRIP1L RPH3A RRAGC RRBP1 RTEL1 RTN1 RUBCN RWDD2B RXFP1 RYR2 RYR3 S1PR2 SAMD4B SAMD9L SARS2 SAT1 SAYSD1 SBK3 SCAI SCIN SCN5A SCN7A SCN9A SENP2 SERPINB7 SERPINB8 SESTD1 SETX SHC4 SHROOM2 SI SLC1A1 SLC22A13 SLC22A15 SLC28A2 SLC31A2 SLC38A6 SLC39A3 SLC39A4 SLC5A9 SLC6A2 SLC6A4 SLC7A2 SLC7A9 SLC9A7 SLCO1C1 SLCO6A1 SLITRK3 SLITRK4 SMC4 SMTN SMURF2 SNED1 SNTG2 SON SOX11 SPAG1 SPATA21 SPIB SPMIP7 SPOP SPTB SRGAP3 STAB1 STAT6 SUPT16H SUPT20H SYNE2 SYNJ2 SYPL1 SYT14 SYT17 SYT6 SYTL5 TACC1 TACC2 TAF5 TANC2 TAS2R38 TBL1XR1 TBPL2 TBX3 TCAF1 TCF20 TCF7L2 TCP11L1 TDRD15 TDRP TECR TEK TENM3 TENT5D TEP1 TET1 TET3 TEX14 TEX15 TGS1 THBS2 THOC2 TIAM1 TICAM1 TJP1 TJP2 TKFC TKTL1 TLN2 TLR2 TMEM114 TMEM132C TMEM267 TMPRSS11A TMPRSS15 TNFAIP3 TNFRSF14 TP53 TP73 TPRG1L TRAM1 TRAPPC10 TRAPPC2L TRIM66 TRIM67 TRIM68 TRIML2 TRIP4 TRIP6 TRRAP TRUB1 TSLIG2 TTBK1 TTC28 TTLL3 TTN TYW1 U2AF2 UBB UBXN4 UFL1 UGT2A2 UGT2B17 UNC13B UPK2 USH2A USP15 USP34 USP42 USP43 UST VCAN VMA21 VPS13A WBP2NL WDR33 WIZ WNT3A XBP1 XKR3 XPOT YIPF2 YPEL4 YY2 ZBTB2 ZBTB4 ZC3H18 ZDBF2 ZFP36L1 ZFP62 ZFYVE28 ZG16B ZIC1 ZNF285 ZNF292 ZNF335 ZNF451 ZNF470 ZNF483 ZNF512 ZNF598 ZNF608 ZNF677 ZNF697 ZNF708 ZNF714 ZNF729 ZNF782 ZNF790 ZSCAN32 ZZEF1

Column: 41375_2018_43_MOESM2_ESM.xlsx-Table_5-Unnamed_5
Caption: at two timepoints (FL and transformation), yielding a total of 22 tumor samples (Table **S1**)  Supplementary Tables
Genes (648): A2ML1 ABCA4 ABCB11 ABCB8 ABCC11 ABCC4 ABHD17C ABRAXAS2 ABTB2 ACAT2 ACSS3 ACTB ACTL7B ACVR2A ADAM12 ADAM9 ADAMDEC1 ADAMTS19 ADAMTS2 ADAMTSL3 ADCY9 ADD1 ADGRL3 AGTR1 ALKBH4 ANGPT4 ANHX ANKRD12 ANKRD30A ANKRD30B ANKRD36 ANKRD60 ANO10 AP3B1 APOB AQP7 ARHGAP25 ARHGAP39 ARHGEF1 ARHGEF10 ARID1A ARSL ASCL2 ASXL1 ATP10A ATP13A5 ATP2A1 ATP4A ATP6V1B2 ATP9B ATXN3 B2M B3GAT2 B4GALNT3 BAZ2B BCL10 BCL11A BCL2 BCL7C BCL9L BICRA BMPER BOD1L2 BTG1 BTG2 C10orf71 C12orf76 C19orf67 C1GALT1 C1orf116 C2CD2 C6orf15 C7orf25 CABP2 CACNA1I CACNB1 CAMK2B CAPN9 CASP14 CATSPERT CBLB CBX8 CCDC120 CCDC15 CCDC82 CCER1 CCND3 CCSER1 CCT3 CD79A CD83 CDC50A CDC7 CDH12 CDH4 CDHR4 CECR2 CELF4 CELSR1 CEP170 CEP63 CES1 CFAP46 CFAP54 CHD2 CHD4 CHM CHRM3 CHRNB3 CILK1 CIMAP1C CLEC16A CLEC4G CLSTN2 CMTR1 CMYA5 CNDP1 COL11A1 COL18A1 COL21A1 COL22A1 COL3A1 COL9A1 COQ8B COX7A2 COX7A2L CREBBP CRLF3 CRYBG2 CSMD1 CTDP1 CTSE CTSH CTSS CTTNBP2 CUL5 CXCR4 CYBB DAAM2 DACH2 DCAF8L2 DCP2 DDIAS DDR1 DDX24 DDX31 DDX3X DDX6 DENND11 DGKD DHX40 DISP3 DKK2 DLG1 DLG2 DLG5 DNAAF4 DNAH10 DNAH11 DNAH14 DNAH17 DNAH6 DNM2 DOCK2 DPM1 DSPP DST DVL1 DYNC1H1 DYNC1I1 DZIP1 EBF1 EBLN1 EDAR EDNRB EEIG1 EHD4 EIF2B4 EML3 EP300 EPHA2 EPO ERBIN ERCC5 EXOC1 EXOC3L4 EXPH5 EZH2 F13A1 F5 FANCD2 FAS FASN FAT3 FAT4 FBXO30 FBXO31 FBXW11 FERMT2 FES FGF22 FIGN FIRRM FLNC FLT1 FMO4 FNBP4 FOLH1 FOXE1 FOXO1 FOXP2 FOXP4 FRYL FSIP2 FUS GABRG1 GADD45GIP1 GAP43 GATA5 GFRAL GHRHR GK2 GLI1 GLRX2 GLYR1 GNAS GNAT3 GNLY GOLM2 GPATCH2 GPR27 GPT GREB1 GRID1 GRIK3 GRK4 GRM5 GUCY1B1 H1-4 H2BC11 H2BC5 HARBI1 HINFP HLA-B HLA-C HNRNPCL1 HR HSP90AA1 HSPA12A HYDIN ID1 IDO1 IFNA2 IKZF3 IL1RAPL1 IMPA2 INPP5A INTS1 IQCH ISCU ITGAV ITPR2 ITPRIP ITSN1 JCAD JPH3 KCNH2 KCNMA1 KCNS1 KDM6B KIF1B KIFBP KLF15 KLHL1 KLHL14 KLHL21 KMT2D KRT10 KRT2 KRT20 KRT76 LAMA1 LAPTM5 LCA5 LIFR LINGO2 LIPE LMCD1 LNPEP LPAR4 LRFN2 LRIT1 LRP12 LRP1B LRP2 LRRC2 LRRC27 LUZP2 LZTS1 M1AP MACF1 MADCAM1 MAGI1 MAP4K1 MAPK8IP1 MCF2 MCMDC2 MCOLN3 MDGA1 MDN1 MED17 MED25 MELK METTL21A MEX3A MGAM MGAM2 MIGA1 MMP27 MN1 MRPS14 MRTO4 MS4A1 MS4A14 MSGN1 MST1 MST1R MTIF2 MTSS2 MTTP MUC12 MUC16 MUC17 MUC2 MUC21 MUC4 MYADM MYL12B MYMK MYO15A MYO1B MYO3A MYOM1 NAT2 NBPF1 NCKAP5L NEK10 NFATC3 NFIA NFXL1 NKX2-3 NLRP9 NMRK2 NOC4L NOL9 NOTCH3 NRBF2 NRXN2 NSD2 NSMCE1 NT5DC1 NT5E NTHL1 NUP155 NXF1 OAS2 OBSCN OR52N2 OR5M9 OR8B12 OR8H1 OSBPL10 OSBPL3 OTOP1 OTOP2 OVCH1 PAPOLA PAPSS2 PARVG PBLD PBX4 PCBP3 PCDH1 PCDH11Y PCDH15 PCDHGB1 PDE6A PDZD2 PFN1 PGR PHETA1 PHRF1 PHYHD1 PIK3CD PIK3R4 PIRT PJVK PKHD1L1 PLAC9 PLCB4 PLG PLPPR5 PLXNA3 PNLIPRP3 POLG2 POSTN PPAN PPAT PPM1B PPM1D PPP1R26 PPP1R9A PPP3CA PPP4C PRB2 PRDM16 PRKCB PRKCD PRKCQ PRMT2IP PROKR2 PRPF19 PRRG2 PRSS53 PSD3 PSD4 PSG9 PTCD1 PTCD3 PTDSS1 PTGER3 PTK7 PTPN12 PTPN14 PTPN6 PURG RAB12 RAB44 RAB5IF RABL6 RAPGEF2 RBM27 RBX1 RELB RFX5 RGS1 RGS8 RGS9 RHOBTB3 RICTOR RNF111 RNF152 RNF207 RNF208 RNF222 ROBO3 ROCK2 RP1 RPF1 RPGRIP1L RPH3A RRAGC RRBP1 RTEL1 RTN1 RUBCN RWDD2B RXFP1 RYR2 RYR3 S1PR2 SAMD4B SAMD9L SARS2 SAT1 SAYSD1 SBK3 SCAI SCIN SCN5A SCN7A SCN9A SENP2 SERPINB7 SERPINB8 SESTD1 SETX SHC4 SHROOM2 SI SLC1A1 SLC22A13 SLC22A15 SLC28A2 SLC31A2 SLC38A6 SLC39A3 SLC39A4 SLC5A9 SLC6A2 SLC6A4 SLC7A2 SLC7A9 SLC9A7 SLCO1C1 SLCO6A1 SLITRK3 SLITRK4 SMC4 SMTN SMURF2 SNED1 SNTG2 SON SOX11 SPAG1 SPATA21 SPIB SPMIP7 SPOP SPTB SRGAP3 STAB1 STAT6 SUPT16H SUPT20H SYNE2 SYNJ2 SYPL1 SYT14 SYT17 SYT6 SYTL5 TACC1 TACC2 TAF5 TANC2 TAS2R38 TBL1XR1 TBPL2 TBX3 TCAF1 TCF20 TCF7L2 TCP11L1 TDRD15 TDRP TECR TEK TENM3 TENT5D TEP1 TET1 TET3 TEX14 TEX15 TGS1 THBS2 THOC2 TIAM1 TICAM1 TJP1 TJP2 TKFC TKTL1 TLN2 TLR2 TMEM114 TMEM132C TMEM267 TMPRSS11A TMPRSS15 TNFAIP3 TNFRSF14 TP53 TP73 TPRG1L TRAM1 TRAPPC10 TRAPPC2L TRIM66 TRIM67 TRIM68 TRIML2 TRIP4 TRIP6 TRRAP TRUB1 TSLIG2 TTBK1 TTC28 TTLL3 TTN TYW1 U2AF2 UBB UBXN4 UFL1 UGT2A2 UGT2B17 UNC13B UPK2 USH2A USP15 USP34 USP42 USP43 UST VCAN VMA21 VPS13A WBP2NL WDR33 WIZ WNT3A XBP1 XKR3 XPOT YIPF2 YPEL4 YY2 ZBTB2 ZBTB4 ZC3H18 ZDBF2 ZFP36L1 ZFP62 ZFYVE28 ZG16B ZIC1 ZNF285 ZNF292 ZNF335 ZNF451 ZNF470 ZNF483 ZNF512 ZNF598 ZNF608 ZNF677 ZNF697 ZNF708 ZNF714 ZNF729 ZNF782 ZNF790 ZSCAN32 ZZEF1

Column: 41375_2018_43_MOESM2_ESM.xlsx-Table_6-Table_S6_Validated_non-synonymous_variants
Caption: at two timepoints (FL and transformation), yielding a total of 22 tumor samples (Table **S1**)  Supplementary Tables
Genes (40): ACTB ARHGEF1 ARID1A ATP10A ATP6V1B2 B2M BCL10 BCL2 BTG1 BTG2 CCND3 CD79A CD83 CDC50A CREBBP CXCR4 EP300 EZH2 FAS FAT4 FOXO1 H1-4 H2BC11 H2BC5 IKZF3 KLHL14 KMT2D NOTCH3 PIK3CD PRKCB PTPN6 RRAGC S1PR2 STAT6 TBL1XR1 TLR2 TNFAIP3 TNFRSF14 TP53 VMA21

Column: 41375_2018_43_MOESM2_ESM.xlsx-Table_7-Table_S7_Details_of_copy_number_alterations_in_SP1-SP8
Caption: at two timepoints (FL and transformation), yielding a total of 22 tumor samples (Table **S1**)  Supplementary Tables
Genes (8): SP1 SP2 SP3 SP4 SP5 SP6 SP7 SP8

Column: 41375_2018_43_MOESM2_ESM.xlsx-Table_8-Table_S8_Ultra-deep_sequencing_results
Caption: at two timepoints (FL and transformation), yielding a total of 22 tumor samples (Table **S1**)  Supplementary Tables
Genes (27): ASXL1 ATP6V1B2 BCL7C BTG1 BTG2 CBX8 CCND3 CD79A DDX3X EP300 EZH2 IKZF3 MAP4K1 NSD2 PIK3CD PRKCB RRAGC S1PR2 SP1 SP3 SP4 SP5 SP9 SPIB TNFAIP3 TNFRSF14 XBP1

Column: 41375_2018_43_MOESM2_ESM.xlsx-Table_9-Table_S9_Haloplex_HS_targeted_gene_panel_used_for_somatic_non-synonymous_variant_validation
Caption: at two timepoints (FL and transformation), yielding a total of 22 tumor samples (Table **S1**)  Supplementary Tables
Genes (156): ACTB APC ARHGEF1 ARID1A ARID1B ATM ATP10A ATP13A4 ATP6AP1 ATP6AP2 ATP6V0A1 ATP6V0C ATP6V0D1 ATP6V1A ATP6V1B2 ATP6V1F ATRX B2M BCL10 BCL2 BCL6 BCL7A BCOR BCR BRD4 BTG1 BTG2 CARD11 CCND3 CD22 CD274 CD36 CD58 CD70 CD74 CD79A CD79B CD83 CDC50A CDKN2A CDKN2B CIITA CREBBP CXCR4 DTX1 DUSP2 EEF1A1 EP300 EPHA7 ETS1 ETV1 ETV6 EZH2 FAS FAT2 FAT4 FBXO11 FBXW7 FOXO1 FOXP1 GNA12 GNA13 GNAI2 H1-2 H1-3 H1-4 H1-5 H2AC11 H2AC16 H2AC17 H2AC6 H2AC8 H2BC11 H2BC12 H2BC17 H2BC5 H3C10 H3C2 H3C3 H3C8 HDAC7 HVCN1 ID3 IKZF3 IRF4 IRF8 ITPKB KDM2B KLHL14 KLHL6 KMT2A KMT2C KMT2D LRRN3 LYN LYST MALT1 MAP2K1 MCL1 MEF2B MEF2C MPEG1 MTOR MYC MYD88 NFKBIA NFKBIE NFKBIZ NOTCH1 NOTCH2 NOTCH3 NOTCH4 P2RY8 PAX5 PCLO PIK3C2G PIK3CD PIK3R1 PIM1 PLCB1 POU2AF1 POU2F2 PRDM1 PRKCB PTEN PTPN6 RB1 REL RHOH RRAGC S1PR2 SETD2 SGK1 SLC22A16 SMARCA4 SMARCB1 SOCS1 SPEN STAT3 STAT6 SYK TAF1 TBL1XR1 TCF3 TET2 TLR2 TMSB4X TNFAIP3 TNFRSF14 TP53 TRAF3 UBE2A VMA21 XPO1 ZFHX3 ZMYM3
